Gene lists read by software from the paper's tables and supplementary files (Rummagene). Names were converted to human gene symbols, whatever the organism studied; row order is not kept.

Genes (7): AKIRIN1, H3C2, NUTF2, ISG20, PSMA6, SNX10, MTMR2
Column: 432_2025_6159_MOESM1_ESM.pdf-0-Disulfidptosis

Genes (7): ATG14, MTOR, PIK3R4, PIK3C3, WIPI2, PRKAG2, ATG7
Column: 432_2025_6159_MOESM1_ESM.pdf-0-Autophagy

Genes (7): CRYBA1, CEACAM5, AKT1, MYBBP1A, SIK1, TLE5, E2F1
Column: 432_2025_6159_MOESM1_ESM.pdf-0-Anoikis

Genes (7): CP, LPCAT3, SAT2, ATG7, CYBB, CTH, AKR1C1
Column: 432_2025_6159_MOESM1_ESM.pdf-0-Ferroptosis

Genes (7): NLRP1, ELANE, GBP5, DHX9, NLRP3, GSDME, NLRP6
Column: 432_2025_6159_MOESM1_ESM.pdf-0-Pyroptosis

Genes (6): CASP1, GLUD1, GLUD2, CAPN1, ALOX15, FTH1
Column: 432_2025_6159_MOESM1_ESM.pdf-0-Necroptosis

Genes (48): FAM89B, ACADVL, IFNA7, FAM86B1, WDR7, FANCG, CDYL, IL1RAP, TADA2A, TRIB1, SGCD, APRT, CCT6A, B4GALT3, NPTN, ADAM22, APEX2, ACTR1A, ANTXR1, RANBP3, SLC25A23, URB2, TNFAIP2, RFC2, PLD3, RBMX2, EBP, TNC, B2M, PHGDH, EIF3F, GGA3, YPEL1, GEMIN2, SUPT16H, ARL3, TIMM17B, HEXB, DDX52, FNDC3B, NEK11, TMEM168, PRKAG2, PRKG2, HNRNPA1, PKD2, CISD1, CCL7
Column: 432_2025_6159_MOESM1_ESM.pdf-1-CMAS

Genes (22): AMBRA1, UVRAG, PRKAB1, ATG9A, PRKAG1, MAP1LC3B, ATG13, ATG101, ULK1, RPTOR, ATG12, ATG3, DEPTOR, BECN1, PRKAB2, ATG5, ATG16L1, AKT1S1, MLST8, RB1CC1, PRKAA1, PRKAA2
Column: 432_2025_6159_MOESM1_ESM.pdf-1-PRKAG3

Genes (26): CEACAM6, TLE1, BMF, NTRK2, SNAI2, BCL2, PTRH2, MTOR, CAV1, PDK4, IKBKG, ITGB1, PIK3CA, MAP3K7, SRC, STK11, NOTCH1, ZNF304, TFDP1, PIK3R3, MCL1, BRMS1, ANKRD13C, TSC2, ITGA5, PTK2
Column: 432_2025_6159_MOESM1_ESM.pdf-1-DAPK2

Genes (48): IREB2, NCOA4, CHMP5, CISD1, MAP1LC3C, SLC7A11, NOX4, GSS, FTL, ACSL1, TP53, VDAC3, PHKG2, PCBP1, GPX4, NOX1, TF, HMGCR, BACH1, SLC1A5, CHMP6, HSPB1, ACSL5, SLC40A1, PRNP, SAT1, SLC39A14, ACSL3, DPP4, FDFT1, SLC39A8, GCLM, FTH1, TXNRD1, VDAC2, PCBP2, GCH1, POR, SLC11A2, GCLC, SLC3A2, ALOX15, ACSL4, TFRC, COQ2, ACSL6, STEAP3, HMOX1
Column: 432_2025_6159_MOESM1_ESM.pdf-1-AKR1C2

Genes (28): DPP9, CASP3, GZMB, GSDMD, ZEB2, NLRC4, CASP8, IFI27, NINJ1, GSDMB, GBP2, NAIP, GZMA, APIP, CASP1, MEFV, GBP3, CASP6, GSDMC, TRIM21, CASP4, TREM2, GSDMA, NLRP9, ZBP1, AIM2, MAP3K20, PYCARD
Column: 432_2025_6159_MOESM1_ESM.pdf-1-GBP1

Genes (45): IL1A, RIPK1, PPIA, TICAM1, VDAC1, BID, RBCK1, AIFM1, FASLG, JAK2, PPID, TNFRSF10A, TNF, IFNAR2, CASP8, TNFRSF10B, TRAF2, HSP90AA1, FADD, TRPM7, CYLD, STAT3, FAS, BCL2, IFNGR1, MLKL, CFLAR, BAX, TNFRSF1A, TRADD, CAMK2B, CAPN2, IL1B, IFNG, MAPK8, IFNGR2, TLR4, XIAP, RIPK3, TLR3, TRAF5, IRF9, TNFSF10, IFNAR1, IFNB1
Column: 432_2025_6159_MOESM1_ESM.pdf-1-glnA

Paper: PMC11919952
